Paper: PMC11018597
Gene lists read by software from the paper's tables and supplementary files (Rummagene). Names were converted to human gene symbols, whatever the organism studied; row order is not kept.

Column: 12672_2024_Article_962.nxml-Table_3-Name
Genes (21): EEF2, RPL10, RPL10A, RPL13, RPL15, RPL18, RPL18A, RPL21, RPL23, RPL23A, RPL3, RPL34, RPL35A, RPL38, RPL7A, RPL8, RPL9, RPLP0, RPS10, RPS19, RPS29
